Paper: PMC8916644 (part 2 of 4)
Source: Rummagene, which extracts columns of genes from supplementary tables. Genes are given as human symbols even where the study used another organism, and not in the table's order.

Column: pone.0265189.s005.xlsx-Darkolivegreen-Unnamed_0
Caption: of shared and contrast-specific genes. Complete results from differential expression analysis are given in **S1 File**  (XLSX)  Click here for additional data file
Genes (832): AAAS, ABCB8, ABCE1, ACACA, ACD, ADCY3, ADGRG1, AEN, AGO2, AHCTF1, ALDH16A1, ALG8, ALKBH2, ANAPC1, ANKEF1, ANKRD52, ANKS6, ANLN, ANP32B, ANP32E, AP3D1, ARHGAP11A, ARHGEF19, ARHGEF39, ASF1B, ASPM, ATAD2, ATAD3A, ATAD5, ATF5, ATG4C, ATIC, AUNIP, AURKA, AURKB, AZGP1, B4GALT6, BARD1, BAZ1B, BCCIP, BCL2L12, BCL9, BCR, BIN1, BIRC5, BLM, BLTP2, BMS1, BOP1, BORA, BRCA1, BRCA2, BRD7, BRIP1, BRIX1, BUB1, BUB1B, BUB3, BYSL, C18orf54, C1orf174, C5, C5orf34, CABYR, CAD, CAMSAP1, CASS4, CBFB, CCDC150, CCDC167, CCDC34, CCDC60, CCDC86, CCNA2, CCNB1, CCNB2, CCNE1, CCNE2, CCNF, CCNI2, CCSAP, CD83, CDC20, CDC25A, CDC25C, CDC37, CDC42EP1, CDC45, CDC6, CDC7, CDCA2, CDCA3, CDCA4, CDCA5, CDCA8, CDK1, CDK2, CDK4, CDK5RAP2, CDKN2C, CDKN3, CDT1, CEBPZ, CELSR2, CEMIP, CENPA, CENPE, CENPF, CENPH, CENPI, CENPK, CENPL, CENPM, CENPN, CENPO, CENPP, CENPQ, CENPU, CEP120, CEP128, CEP131, CEP135, CEP295, CEP41, CEP55, CEP76, CEP78, CFAP119, CFAP263, CHAC2, CHAF1A, CHAF1B, CHD1L, CHD4, CHEK1, CHEK2, CHID1, CHTF18, CIP2A, CIT, CIZ1, CKAP2, CKAP2L, CKAP5, CLCF1, CLN6, CLSPN, CMSS1, COA1, COL19A1, COLGALT1, CPAP, CPSF4, CSE1L, CSNK1E, CSTF2T, CSTF3, CTNNAL1, CTPS1, CTU2, CUL4A, CXXC5, CYB5R2, CYP27B1, DAXX, DAZAP1, DBF4, DCAF1, DCDC2, DCLRE1B, DCUN1D5, DDIAS, DDX19A, DDX21, DDX23, DDX39A, DDX41, DDX46, DDX54, DEPDC1, DEPDC1B, DESI1, DGKZ, DHX30, DHX33, DHX38, DHX57, DHX8, DIAPH3, DIMT1, DIPK2A, DKC1, DLGAP5, DNA2, DNAH2, DNAJC9, DNALI1, DNM1L, DNMT1, DONSON, DPAGT1, DPH2, DSCC1, DSN1, DTL, DTYMK, DUS1L, DYNC2I2, E2F1, E2F6, E2F7, E2F8, EARS2, ECT2, EEF2KMT, EEFSEC, EIF1AD, EIF2AK4, EIF2B3, EIF3A, EIF3B, EIF4EBP1, EIF5B, ELAC2, EME1, ENKD1, EPHB2, EPHB3, EPHB4, ERCC2, ERCC6L, ERI3, ESCO2, ESPL1, ETV4, ETV5, EXO1, EXOSC8, EXOSC9, EZH2, FAAP20, FAIM, FAM111B, FAM161A, FAM167A, FAM216A, FAM222A, FAM241B, FAM81A, FANCA, FANCB, FANCD2, FANCE, FANCG, FANCI, FANCM, FARSA, FARSB, FBXO5, FCHO1, FCHSD2, FEN1, FGD1, FGFRL1, FIGNL1, FIRRM, FOXM1, FOXRED1, FOXRED2, FTSJ1, FTSJ3, FUS, GABRB2, GCAT, GCN1, GEMIN4, GEMIN5, GEMIN8, GINS1, GINS2, GINS3, GINS4, GLT8D1, GMPPB, GMPS, GNL2, GNL3, GPATCH4, GPSM2, GPSM3, GRIN2B, GRIP2, GRM8, GRWD1, GSTA4, GSTCD, GTF2H3, GTPBP4, GTSE1, HASPIN, HAUS4, HAUS6, HCFC1, HELLS, HGH1, HIP1, HJURP, HMBS, HMGA1, HMGB2, HMGN3, HMGXB4, HMMR, HNRNPA1, HNRNPA2B1, HNRNPA3, HNRNPR, HNRNPU, HROB, HUWE1, IARS1, IDH2, IFRD2, IFT56, IL27RA, IMP4, INCENP, INTS1, INTS10, INTS7, IPO11, IPO5, IPO9, IQCK, IQGAP3, IRAK1, ISG20L2, JMJD8, KATNA1, KATNAL1, KATNB1, KBTBD6, KCNN4, KCNQ1, KIAA1549, KIF11, KIF14, KIF15, KIF18A, KIF18B, KIF20A, KIF20B, KIF21B, KIF22, KIF23, KIF24, KIF2C, KIF4A, KIF9, KIFC1, KIT, KLHL21, KLHL3, KNL1, KNSTRN, KNTC1, KPNA2, KRTCAP3, L1TD1, L3MBTL2, LARP1, LAS1L, LBR, LGR5, LIG1, LIG3, LIN9, LMCD1, LMNB2, LONP1, LOXL3, LRIG1, LRRC45, LTV1, LYAR, MAGOHB, MAP3K20, MAP4, MAP7, MARS1, MARVELD1, MBD4, MBTPS1, MCM10, MCM2, MCM3, MCM4, MCM5, MCM6, MCM7, MCM8, MCTP1, MDC1, MED1, MED24, MELK, METTL1, METTL26, METTL8, MICB, MIF, MIIP, MIS12, MIS18A, MIS18BP1, MKI67, MLH1, MLLT1, MMS22L, MNS1, MON1A, MPHOSPH9, MRTO4, MSH6, MSTO1, MTBP, MTFR2, MTHFD1, MTHFD1L, MTOR, MTSS2, MYBL2, MYC, NAA15, NAP1L4, NASP, NAT10, NAV2, NBAS, NBEAL2, NCAPD2, NCAPD3, NCAPG, NCAPG2, NCAPH, NCAPH2, NDC80, NDUFAF2, NDUFAF8, NEIL3, NEK2, NEK4, NEMP1, NEMP2, NF2, NFIX, NKRF, NLE1, NLN, NME1, NME7, NOB1, NOC2L, NOC3L, NOC4L, NOL6, NOLC1, NOP14, NOP16, NOP2, NOP56, NOP9, NPNT, NR2C2AP, NRM, NSUN5, NT5DC2, NUCLEOLIN, NUDC, NUDT1, NUF2, NUP107, NUP133, NUP155, NUP188, NUP205, NUP210, NUP43, NUP62, NUP62CL, NUP85, NUP93, NUP98, NUSAP1, NXT1, ODF2, ORC1, ORC6, OSBPL10, OSBPL5, PABPC4, PACC1, PAFAH1B3, PAICS, PAK1IP1, PAQR4, PARP2, PARPBP, PATZ1, PBRM1, PBX2, PBX3, PCLAF, PDCD7, PDE7A, PDZRN3, PES1, PEX10, PFAS, PGAM5, PHF10, PHF19, PHKA1, PHYHD1, PIF1, PIH1D1, PIMREG, PKMYT1, PLA1A, PLK1, PLK4, PM20D2, PMPCA, PNO1, PNPO, PNPT1, POC1A, PODXL2, POLA1, POLA2, POLE2, POLE3, POLQ, POLR1A, POLR1B, POLR1C, POLR1E, POLR1F, POLR1G, POLR2D, POLR3G, POLR3H, POLR3K, POMT2, POU2F1, PPAT, PPIH, PPM1F, PPM1H, PPP5C, PPP6R1, PPRC1, PRC1, PREB, PRIM1, PRIM2, PRKDC, PRMT1, PRMT5, PRPF31, PRR11, PRRC2A, PRRC2C, PSIP1, PSMC3IP, PSRC1, PTBP1, PTK7, PTTG1, PUM1, PUS1, PUS3, PUS7L, R3HDM1, RAB15, RABEPK, RABGGTA, RABGGTB, RACGAP1, RAD18, RAD51, RAD51AP1, RAD54B, RAD54L, RANBP2, RANGAP1, RANGRF, RASSF1, RBL1, RBM14, RBSN, RCC1, RCC2, RECQL4, RELT, REX1BD, REXO5, RFC2, RFC3, RFC4, RFC5, RFWD3, RFX7, RIBC2, RIOX2, RNASEH1, RNASEH2A, RNASEH2B, RNF180, RNF26, RNFT2, RNPS1, RPAP1, RPF2, RPGRIP1L, RPL17, RPP40, RPS6KA4, RRM2, RRP12, RRP15, RRP1B, RRP9, RRS1, RSRC1, RTKN2, RTTN, RUMY1, RUMY2, RUVBL1, RUVBL2, SAC3D1, SACK1D, SAE1, SAPCD2, SASS6, SCLT1, SCRIB, SEC16A, SELENON, SENP1, SERPINB9, SF1, SF3B3, SFXN2, SGO1, SGO2, SH3GL1, SH3PXD2B, SHB, SHCBP1, SHMT1, SKA3, SLC12A2, SLC15A4, SLC1A4, SLC24A3, SLC25A15, SLC25A22, SLC25A28, SLC35D4, SLC35H1, SLC38A5, SLC43A1, SLC48A1, SLC5A6, SLFN13, SMAD9, SMARCB1, SMARCC1, SMC4, SMG8, SMG9, SMPD4, SND1, SNRNP200, SNRPA, SNRPA1, SNRPB, SOBP, SPAG5, SPATS2, SPC24, SPC25, SPDL1, SPINDOC, SPTBN2, SRM, SRPK1, SRPK3, STIL, STX10, SUPT16H, SUV39H1, SUV39H2, SYNCRIP, SYVN1, TACC3, TAF15, TAF6, TBC1D10B, TBC1D16, TBCD, TBL3, TCF19, TCOF1, TCTN2, TDRKH, TEAD4, TEDC1, TEDC2, TEX10, TEX30, TFAP4, TFDP1, TGFBR3, TGFBRAP1, THOC5, THOC6, THOP1, TICRR, TIMELESS, TIMM21, TIMM50, TIPE1, TIPIN, TJP2, TK1, TMED8, TMEM107, TMEM161A, TMEM218, TMEM237, TMEM243, TMPO, TNFRSF10A, TNFRSF10B, TOMM40, TONSL, TOP2A, TOP3A, TOPBP1, TPGS2, TPO, TPX2, TRA2B, TRAIP, TRIM27, TRIM28, TRIM37, TRIM65, TRIP13, TRMT6, TROAP, TRUB1, TSPYL4, TSR1, TTF2, TTK, TTLL12, TUBGCP2, TWNK, TXLNA, TYMS, TYW3, UBAP2L, UBE2C, UBE2S, UBE2T, UBQLN4, UHRF1, UMPS, UQCC4, URB1, URB2, UROS, USP28, UTP14A, UTP15, UTP18, UTP20, UTP4, VARS1, VARS2, VRK1, WDCP, WDHD1, WDR3, WDR36, WDR43, WDR46, WDR5, WDR62, WDR76, WDR77, WFS1, WRAP53, XPNPEP3, XPO1, XPO5, XPO6, XRCC2, XRCC3, ZBTB11, ZBTB47, ZCCHC9, ZFP1, ZGRF1, ZMYND19, ZNF107, ZNF35, ZNF367, ZNF519, ZNF668, ZNF695, ZNF724, ZNF92, ZNRD2, ZRANB3, ZW10, ZWILCH, ZWINT

Column: pone.0265189.s005.xlsx-Darkolivegreen-Unnamed_1
Caption: of shared and contrast-specific genes. Complete results from differential expression analysis are given in **S1 File**  (XLSX)  Click here for additional data file
Genes (834): AAAS, ABCB8, ABCE1, ACACA, ACD, ADCY3, ADGRG1, AEN, AGO2, AHCTF1, ALDH16A1, ALG8, ALKBH2, ANAPC1, ANKEF1, ANKRD52, ANKS6, ANLN, ANP32B, ANP32E, AP3D1, ARHGAP11A, ARHGEF19, ARHGEF39, ASF1B, ASPM, ATAD2, ATAD3A, ATAD5, ATF5, ATG4C, ATIC, AUNIP, AURKA, AURKB, AZGP1, B4GALT6, BARD1, BAZ1B, BCCIP, BCL2L12, BCL9, BCR, BIN1, BIRC5, BLM, BLTP2, BMS1, BOP1, BORA, BRCA1, BRCA2, BRD7, BRIP1, BRIX1, BUB1, BUB1B, BUB3, BYSL, C18orf54, C1orf174, C5, C5orf34, CABYR, CAD, CAMSAP1, CASS4, CBFB, CCDC150, CCDC167, CCDC34, CCDC60, CCDC86, CCNA2, CCNB1, CCNB2, CCNE1, CCNE2, CCNF, CCNI2, CCSAP, CD83, CDC20, CDC25A, CDC25C, CDC37, CDC42EP1, CDC45, CDC6, CDC7, CDCA2, CDCA3, CDCA4, CDCA5, CDCA8, CDK1, CDK2, CDK4, CDK5RAP2, CDKN2C, CDKN3, CDT1, CEBPZ, CELSR2, CEMIP, CENPA, CENPE, CENPF, CENPH, CENPI, CENPK, CENPL, CENPM, CENPN, CENPO, CENPP, CENPQ, CENPU, CEP120, CEP128, CEP131, CEP135, CEP295, CEP41, CEP55, CEP76, CEP78, CFAP119, CFAP263, CHAC2, CHAF1A, CHAF1B, CHD1L, CHD4, CHEK1, CHEK2, CHID1, CHTF18, CIP2A, CIT, CIZ1, CKAP2, CKAP2L, CKAP5, CLCF1, CLN6, CLSPN, CMSS1, COA1, COL19A1, COLGALT1, CPAP, CPSF4, CSE1L, CSNK1E, CSTF2T, CSTF3, CTNNAL1, CTPS1, CTU2, CUL4A, CXXC5, CYB5R2, CYP27B1, DAXX, DAZAP1, DBF4, DCAF1, DCDC2, DCLRE1B, DCUN1D5, DDIAS, DDX19A, DDX21, DDX23, DDX39A, DDX41, DDX46, DDX54, DEPDC1, DEPDC1B, DESI1, DGKZ, DHX30, DHX33, DHX38, DHX57, DHX8, DIAPH3, DIMT1, DIPK2A, DKC1, DLGAP5, DNA2, DNAH2, DNAJC9, DNALI1, DNM1L, DNMT1, DONSON, DPAGT1, DPH2, DSCC1, DSN1, DTL, DTYMK, DUS1L, DYNC2I2, E2F1, E2F6, E2F7, E2F8, EARS2, ECT2, EEF2KMT, EEFSEC, EIF1AD, EIF2AK4, EIF2B3, EIF3A, EIF3B, EIF4EBP1, EIF5B, ELAC2, EME1, ENKD1, EPHB2, EPHB3, EPHB4, ERCC2, ERCC6L, ERI3, ESCO2, ESPL1, ETV4, ETV5, EXO1, EXOSC8, EXOSC9, EZH2, FAAP20, FAIM, FAM111B, FAM161A, FAM167A, FAM216A, FAM222A, FAM241B, FAM81A, FANCA, FANCB, FANCD2, FANCE, FANCG, FANCI, FANCM, FARSA, FARSB, FBXO5, FCHO1, FCHSD2, FEN1, FGD1, FGFRL1, FIGNL1, FIRRM, FOXM1, FOXRED1, FOXRED2, FTSJ1, FTSJ3, FUS, GABRB2, GCAT, GCN1, GEMIN4, GEMIN5, GEMIN8, GINS1, GINS2, GINS3, GINS4, GLT8D1, GMPPB, GMPS, GNL2, GNL3, GPATCH4, GPSM2, GPSM3, GRIN2B, GRIP2, GRM8, GRWD1, GSTA4, GSTCD, GTF2H3, GTPBP4, GTSE1, HASPIN, HAUS4, HAUS6, HCFC1, HELLS, HGH1, HIP1, HJURP, HMBS, HMGA1, HMGB2, HMGN3, HMGXB4, HMMR, HNRNPA1, HNRNPA2B1, HNRNPA3, HNRNPR, HNRNPU, HOMEZ, HROB, HUWE1, IARS1, IDH2, IFRD2, IFT56, IL27RA, IMP4, INCENP, INTS1, INTS10, INTS7, IPO11, IPO5, IPO9, IQCK, IQGAP3, IRAK1, ISG20L2, JMJD8, KATNA1, KATNAL1, KATNB1, KBTBD6, KCNN4, KCNQ1, KIAA1549, KIF11, KIF14, KIF15, KIF18A, KIF18B, KIF20A, KIF20B, KIF21B, KIF22, KIF23, KIF24, KIF2C, KIF4A, KIF9, KIFC1, KIT, KLHL21, KLHL3, KNL1, KNSTRN, KNTC1, KPNA2, KRTCAP3, L1TD1, L3MBTL2, LARP1, LAS1L, LBR, LGR5, LIG1, LIG3, LIN9, LMCD1, LMNB2, LONP1, LOXL3, LRIG1, LRRC45, LTV1, LYAR, MAGOHB, MAP3K20, MAP4, MAP7, MARS1, MARVELD1, MBD4, MBTPS1, MCM10, MCM2, MCM3, MCM4, MCM5, MCM6, MCM7, MCM8, MCTP1, MDC1, MED1, MED24, MELK, METTL1, METTL26, METTL8, MICB, MIF, MIIP, MIS12, MIS18A, MIS18BP1, MKI67, MLH1, MLLT1, MMS22L, MNS1, MON1A, MPHOSPH9, MRTO4, MSH6, MSTO1, MTBP, MTFR2, MTHFD1, MTHFD1L, MTOR, MTSS2, MYBL2, MYC, NAA15, NAP1L4, NASP, NAT10, NAV2, NBAS, NBEAL2, NCAPD2, NCAPD3, NCAPG, NCAPG2, NCAPH, NCAPH2, NDC80, NDUFAF2, NDUFAF8, NEIL3, NEK2, NEK4, NEMP1, NEMP2, NF2, NFIX, NKRF, NLE1, NLN, NME1, NME7, NOB1, NOC2L, NOC3L, NOC4L, NOL6, NOLC1, NOP14, NOP16, NOP2, NOP56, NOP9, NPNT, NR2C2AP, NRM, NSUN5, NT5DC2, NUCLEOLIN, NUDC, NUDT1, NUF2, NUP107, NUP133, NUP155, NUP188, NUP205, NUP210, NUP43, NUP62, NUP62CL, NUP85, NUP93, NUP98, NUSAP1, NXT1, ODF2, ORAI1, ORC1, ORC6, OSBPL10, OSBPL5, PABPC4, PACC1, PAFAH1B3, PAICS, PAK1IP1, PAQR4, PARP2, PARPBP, PATZ1, PBRM1, PBX2, PBX3, PCLAF, PDCD7, PDE7A, PDZRN3, PES1, PEX10, PFAS, PGAM5, PHF10, PHF19, PHKA1, PHYHD1, PIF1, PIH1D1, PIMREG, PKMYT1, PLA1A, PLK1, PLK4, PM20D2, PMPCA, PNO1, PNPO, PNPT1, POC1A, PODXL2, POLA1, POLA2, POLE2, POLE3, POLQ, POLR1A, POLR1B, POLR1C, POLR1E, POLR1F, POLR1G, POLR2D, POLR3G, POLR3H, POLR3K, POMT2, POU2F1, PPAT, PPIH, PPM1F, PPM1H, PPP5C, PPP6R1, PPRC1, PRC1, PREB, PRIM1, PRIM2, PRKDC, PRMT1, PRMT5, PRPF31, PRR11, PRRC2A, PRRC2C, PSIP1, PSMC3IP, PSRC1, PTBP1, PTK7, PTTG1, PUM1, PUS1, PUS3, PUS7L, R3HDM1, RAB15, RABEPK, RABGGTA, RABGGTB, RACGAP1, RAD18, RAD51, RAD51AP1, RAD54B, RAD54L, RANBP2, RANGAP1, RANGRF, RASSF1, RBL1, RBM14, RBSN, RCC1, RCC2, RECQL4, RELT, REX1BD, REXO5, RFC2, RFC3, RFC4, RFC5, RFWD3, RFX7, RIBC2, RIOX2, RNASEH1, RNASEH2A, RNASEH2B, RNF180, RNF26, RNFT2, RNPS1, RPAP1, RPF2, RPGRIP1L, RPL17, RPP40, RPS6KA4, RRM2, RRP12, RRP15, RRP1B, RRP9, RRS1, RSRC1, RTKN2, RTTN, RUMY1, RUMY2, RUVBL1, RUVBL2, SAC3D1, SACK1D, SAE1, SAPCD2, SASS6, SCLT1, SCRIB, SEC16A, SELENON, SENP1, SERPINB9, SF1, SF3B3, SFXN2, SGO1, SGO2, SH3GL1, SH3PXD2B, SHB, SHCBP1, SHMT1, SKA3, SLC12A2, SLC15A4, SLC1A4, SLC24A3, SLC25A15, SLC25A22, SLC25A28, SLC35D4, SLC35H1, SLC38A5, SLC43A1, SLC48A1, SLC5A6, SLFN13, SMAD9, SMARCB1, SMARCC1, SMC4, SMG8, SMG9, SMPD4, SND1, SNRNP200, SNRPA, SNRPA1, SNRPB, SOBP, SPAG5, SPATS2, SPC24, SPC25, SPDL1, SPINDOC, SPTBN2, SRM, SRPK1, SRPK3, STIL, STX10, SUPT16H, SUV39H1, SUV39H2, SYNCRIP, SYVN1, TACC3, TAF15, TAF6, TBC1D10B, TBC1D16, TBCD, TBL3, TCF19, TCOF1, TCTN2, TDRKH, TEAD4, TEDC1, TEDC2, TEX10, TEX30, TFAP4, TFDP1, TGFBR3, TGFBRAP1, THOC5, THOC6, THOP1, TICRR, TIMELESS, TIMM21, TIMM50, TIPE1, TIPIN, TJP2, TK1, TMED8, TMEM107, TMEM161A, TMEM218, TMEM237, TMEM243, TMPO, TNFRSF10A, TNFRSF10B, TOMM40, TONSL, TOP2A, TOP3A, TOPBP1, TPGS2, TPO, TPX2, TRA2B, TRAIP, TRIM27, TRIM28, TRIM37, TRIM65, TRIP13, TRMT6, TROAP, TRUB1, TSPYL4, TSR1, TTF2, TTK, TTLL12, TUBGCP2, TWNK, TXLNA, TYMS, TYW3, UBAP2L, UBE2C, UBE2S, UBE2T, UBQLN4, UHRF1, UMPS, UQCC4, URB1, URB2, UROS, USP28, UTP14A, UTP15, UTP18, UTP20, UTP4, VARS1, VARS2, VRK1, WDCP, WDHD1, WDR3, WDR36, WDR43, WDR46, WDR5, WDR62, WDR76, WDR77, WFS1, WRAP53, XPNPEP3, XPO1, XPO5, XPO6, XRCC2, XRCC3, ZBTB11, ZBTB47, ZCCHC9, ZFP1, ZGRF1, ZMYND19, ZNF107, ZNF35, ZNF367, ZNF519, ZNF668, ZNF695, ZNF724, ZNF92, ZNRD2, ZRANB3, ZW10, ZWILCH, ZWINT

Column: pone.0265189.s005.xlsx-Darkgrey-Ensembl; pone.0265189.s005.xlsx-Darkgrey-geneSymbol
Caption: of shared and contrast-specific genes. Complete results from differential expression analysis are given in **S1 File**  (XLSX)  Click here for additional data file
Genes (155): ABCD2, ABI3, ACAP1, ADAM8, AGAP2, ANKRD44, ANXA6, APBB1IP, ARHGAP15, ARHGAP25, ARHGAP30, ARHGAP9, ARHGEF6, ARRDC5, ASB2, ATP8B2, CCDC69, CCL5, CCR5, CD2, CD200R1, CD244, CD247, CD37, CD38, CD3D, CD3E, CD3G, CD48, CD52, CD53, CD6, CD69, CD7, CD8A, CD96, CDC42EP4, CEP85L, CLIP4, CORO1A, CST7, CTNS, CYTH4, DENND1C, DOCK11, DOCK2, DOCK8, DTHD1, EVC2, EVL, FAM78A, FASLG, FCRL6, FGD3, FMNL1, FMNL3, FYN, GAB3, GIMAP4, GIMAP6, GIMAP7, GIMAP8, GLCCI1, GMFG, GPNMB, GPR15, GPR55, GRAP2, GZMA, HCLS1, IKZF1, IKZF3, IL10RA, IL16, IL2RB, ITGA4, ITGAE, ITGAL, ITK, JAK3, JAML, KCNA3, KLRC3, KLRD1, LACC1, LAG3, LCK, LCP1, LCP2, LIFR, LRRN3, LSP1, MAMLD1, MAP4K1, MFAP2, MYO1F, MYO1G, MYO5A, NCKAP1L, NKG7, NLRC3, NUGGC, P2RY10, PARP15, PARVG, PIK3CD, PPP1R16B, PPP1R18, PREX1, PRKCB, PRKCH, PRPH, PSTPIP1, PTPN7, PTPRC, PYHIN1, RASAL3, RASGRP1, RASSF5, RCSD1, RPUSD3, RUNX3, SEPTIN1, SEPTIN6, SFMBT2, SH2D3C, SIRPG, SKAP1, SLA2, SLAMF7, SLAMF8, SLC16A6, SLC6A12, SLC9A9, SLC9B2, SLFN11, SLFN12L, SPN, ST8SIA4, STAT4, SUSD3, SYTL3, TBC1D10C, THEMIS, TIGIT, TMC8, TMEM156, TRAF3IP3, TRIM62, UBASH3A, UBASH3B, WAS, WIPF1, ZAP70, ZNF831
